Paper: PMC9658714
Gene lists read by software from the paper's tables and supplementary files (Rummagene). Names were converted to human gene symbols, whatever the organism studied; row order is not kept.

Column: cancers-14-05387.nxml--Antibody
Caption: activation status, immune cell typing, tumour markers, and drug targets, and are shown in **Table A4**  Antibodies used in the GeoMx® DSP experimentb-2-microglobulinCD11cCD20CD3CD4CD45CD56CD68CD8CTLA4FibronectinGZMBHLA-DRPD-1PD-L1PD-L2SMACD127CD25CD40CD80ICOSCD14CD163CD34CD45ROFAP-αARG1Bcl-2EpCAMKi-67PanCKTGFB14-1BBB7-H3GITRIDO1LAG-3OX40LSTINGTIM-3VISTAGADPHHistone H3S6
Genes (25): ARG1, BCL2, CD14, CD163, CD274, CD276, CD34, CD4, CD40, CD68, CD80, CD8A, CTLA4, GZMB, ICOS, IDO1, IL7R, NCAM1, PDCD1LG2, PTPRC, SMN1, STING1, TGFB1, TNFRSF18, VSIR
